Paper: PMC12053221 (part 3 of 3)
Gene lists read by software from the paper's tables and supplementary files (Rummagene). Names were converted to human gene symbols, whatever the organism studied; row order is not kept.

Column: 401_2025_2884_MOESM2_ESM.xlsx-ST2_PDAO2_markers-names
Genes (2481): SPCS3 PELI2 ANKRD36 ELOVL1 KLK6 ST6GALNAC3 ZBTB38 KBTBD2 FAXDC2 PDCD4 BTBD3 N4BP2 ARPC5 INSR DIPK2B KCNAB1 SMIM29 KCNK1 SNCA ZBTB11 EEF2 RSRC1 SAMD12 PLXDC2 MPC1 ROR1 RPL31 HCN2 FNBP1 FXR1 CHADL EEF1G MAPT ATP5MJ N4BP2L2 ENAH ELOB XRCC5 HSD11B1 NTRK2 ATM MAST3 MYBL1 NFIA HSP90B1 NTRK3 CINP CACNA1E HNRNPU GNG7 SUGT1 CNTNAP2 ALKBH5 STX6 SPEN ST3GAL6 MICAL3 GABPB2 MTCH1 CPB1 ARSB STMN4 RPL7A ITPK1 NAA25 ATXN7L1 KEL FEM1B GKAP1 CYSTM1 SPRED2 KLF3 CYP27A1 RTTN SERBP1 PANK3 URM1 TCF4 GPD1L CD22 ATP5F1D ZGRF1 DZIP1 SEPTIN8 SRD5A3 SPECC1 RPL7 CCT4 STARD10 TGOLN2 TMEM235 HMGXB4 RRBP1 CDK17 TAFA5 UFM1 PEX2 USP16 RASGRF2 AIF1L ARMC1 CEP97 ORMDL1 INSYN2B TAFA4 PARM1 ATP5F1E CORO2B CPD YPEL2 ELAVL3 PUM2 TSEN15 WBP2 DST RPL26 SLF2 PHYHIPL PPIB TSPAN15 LRP10 ATP6AP1 RPL18A GANC PTPRK POC1B C11orf58 FGFR2 KCND2 PHIP HIBCH LHFPL3 CNDP2 CREBRF AUTS2 MT-ND2 CHPT1 DNAJB2 SAV1 ZBTB47 TUBA1B TTYH1 GAB2 RAD21 PAK2 FLCN SPRED1 SLC44A1 GCNT1 NUDT9 ZNF862 NFIB SLC38A2 NUP133 APLP2 NES BAALC ASAP2 MVB12B NECAB1 NUP98 ACER3 KIF1A PLEKHG3 PDE1C ANKRD36B CD81 EPB41L2 STPG1 PRMT3 AKNAD1 KBTBD3 MYOT CCDC117 ZFP91 TF PMP22 DPYSL5 PTPRD GNAI1 SMARCA5 ZFP36L2 RTF2 UGT8 TRAPPC10 FKBP4 ASPA MARCHF3 PRR5L SBNO1 LRRC63 SLC12A2 USP54 HSPA8 PIGC MARK2 RPS29 PIP4K2A PLCB1 PMP2 ZNF160 RFX3 SARAF ZDHHC11B ABCA9 SNX30 TPM1 SLC39A11 WDR83OS IP6K3 CAST CMTM5 UQCR11 CD82 SMIM26 TANGO2 SGK3 MEF2D SELENOT DAZAP1 JAK1 ACTN4 SLC4A2 CERCAM BEST1 EPS15 KHDRBS3 HSPB1 PDE8A SLC5A3 PDE6B UAP1L1 RPS27A DYNC1LI2 NKAIN2 GCLC SERINC1 FAM124A SERINC3 NUMA1 ELOVL7 DIS3L2 POLR2J ENO2 LMTK1 CDC42BPA PRKACB USP48 DIPK2A RBM48 ELL2 MTMR14 FBXL5 GNAS TCEAL7 MIA3 FOXK1 CRYBG3 SLC13A3 GAPDH RBM8A MYLIP DIPK1A MSH6 PHF3 MARCKS PSME3IP1 CATSPERG PCBP1 ADAP1 TSC22D3 THEMIS PTPDC1 SIK3 RNF169 SNX29 PFDN5 HNRNPK RAB11A PIK3C2B AMOTL2 ZNF638 SFT2D1 ATP8B2 SLC39A6 TMTC2 MCF2L2 RPL36A WDR47 PLEKHH1 H3-3B BEX1 DNAJC1 TBC1D23 ASPHD1 XYLT1 SEMA3C LITAF ATG3 REEP3 FKBP5 MAP3K1 SEMA6D ERC1 FREM2 ARL2 JDP2 ARHGEF7 STAG2 REEP5 ARIH2 CAMKMT GATM CNTN2 CD55 RNF38 ZC3H6 TLL2 ANKRD65 XRRA1 RETREG1 GXYLT2 CDK2AP2 SELENOF RAB30 RILPL1 RPL37A LSS ARL8B DISP1 ZNF281 YBX3 PITHD1 UBAP1L ANKS6 MIF TMED10 DPYSL2 RALBP1 CARNS1 PTPRM PEAK1 PON2 LAYN SOX6 USP32 NOP53 SRSF3 SELENOK CYREN CAPNS1 RPS9 DDX3X LTO1 HSPA4L RPL11 TPP1 CALM3 INPP1 ADAM19 TMEM87A STK3 SLC31A2 TTC8 ANKRD44 TBC1D8 ZNF488 ASAH1 MOSPD2 RPL13 RPLP0 SNX3 MDFI TGIF1 MORF4L1 ZNF565 RELN ADAMTS19 PTOV1 LRRC7 ERLEC1 LSMEM2 ZXDC ITCH FSD1L HSPA2 NICOL1 TMEM165 TANC2 UBTD1 MRPL18 DNAJC3 MGAT4A CYLD ELK4 C11orf96 ENPP2 ANKIB1 SNTG1 WDR20 ARRB1 TTC7A CSMD3 FCHO2 HECW2 ZNF483 ZMIZ1 STEAP1B TMEM98 MYRF PTCH1 FUT8 NDRG2 GPSM2 CREB5 RHOQ CPEB2 SFT2D2 FANCC TATDN3 RPL14 ANKRD12 SEM1 DOCK1 OPTN NLGN1 AMBRA1 SYNDIG1 MT-ATP6 CDK6 ATP9A MT3 PGRMC1 HNRNPH1 KRT10 RALY LMAN1 HID1 TRMT13 NDUFS2 TBCD SOX5 PTTG1IP CYB5R2 PICK1 ANK3 PURA FTL DCC CLDN15 SCARB1 LSAMP CLDND1 HIVEP1 PRUNE2 CTNND2 CDH19 CRIPT TRIM59 ADGRG1 EPHX1 RPS23 SORT1 ADGRA3 CNP PIK3R1 GAB1 TPPP CLOCK PIAS4 PLEKHA5 SCN8A RSL24D1 INPP5A PPP2CB SLC35D2 SSH2 SHTN1 JOSD2 SUPT3H RPS28 IFI27L2 ACSL6 RAPGEF1 JTB TRIR ADAMTS14 HEPN1 PUS7 VWA1 FOXO1 CDK19 CDKN1C ABHD17B TAX1BP1 HSPA4 ST13 ABTB2 GIPC1 CADM2 TOP2B SLIT2 RPL6 VAMP2 ADD1 SLC6A8 DLG1 NKAIN1 VAPA PHLDA3 PPDPF ST3GAL1 KCTD4 CSMD2 MRE11 RBIS ATP6V1B2 PHGDH RHOB DYSF DNAH17 APOE NUDC ATG16L2 PCF11 WAPL NCKAP5 LDLRAP1 PSG8 GLDN EXT1 RFFL TALDO1 TJP2 CBFB YIPF4 CDH1 ABCG1 TMBIM6 PLCG2 LPP RPL4 DAZAP2 MYO18A CRBN RNF125 RPS3A HIBADH TECPR2 NPC1 SPINT2 NOL4L HIP1 PSIP1 MOG RPL18 FKBP8 TMEM258 AHSA1 NACA SERF2 PCSK6 RHOBTB3 UBQLN1 PAQR8 ATP6V0B GRB10 ROBO1 ADAM10 KMT2A SEMA4D ADSS2 ITM2B TSC22D4 APCDD1 NKX6-2 MARCHF6 NEK3 ZDHHC2 SEC62 TWF1 PPA1 MAP1LC3B RAB2A PCNP RNF13 PKP4 SLC25A4 TMED5 EGR1 PRKCA C9orf85 TYMS POGZ PAIP2B KIF5C FOS NUP214 EIF1B DOCK11 DSTN ADAMTS2 PTAR1 PSMB6 RPS6KA1 KDR ATF7IP RPS21 PLD1 RAPGEF6 SNX18 FRMD8 TTL YY1 MINDY2 CBLB LEMD3 SLC22A17 FAM219A SLCO3A1 ADGRE2 SYNE3 SMC4 RAN FCHO1 MT-ND5 PEDS1 FBN1 DOCK7 RRAGD RPS6KA3 LMO4 SSBP1 STAM ATP8A1 KAZN DNER MID1 ATP13A3 CPQ BCLAF1 PDE5A TAF7 NPHP3 MAL CCDC82 SKP1 DMTF1 PCDH7 KCNS3 SORCS2 DAD1 CCDC150 CRTC3 ESRRG ANKRD40 MYO9B NDUFV1 OTUD7B ARL6IP4 RHOG KLF13 MMS19 CASC3 FMO4 DNAJB4 MEF2C SUPT20H COX5B NOVA1 OPALIN ZNF644 TMEM181 PTPRB WASF2 BAHCC1 ZNF347 ANO4 ZBTB16 WASHC5 MRPL51 REST MIDN ABHD2 RALYL CDKN1B LONRF2 THBS4 ZNF189 CLDN11 WWOX FMN1 GTF2F2 RPS6 BCL2L14 KCNH8 ANKRD10 TAOK1 NDUFC1 SGK1 ATOX1 ATL1 LIPE COPA ABHD17A LRP6 BUB3 HSPH1 ANXA4 RBM17 STRN PFDN2 RNF103 ADAMTSL3 UST FCHSD2 PNPT1 LRRTM3 TANC1 BRCA1 FNIP1 NDUFB2 PHACTR4 C9orf78 STIP1 PKNOX2 TAF1 ADAMTS4 PPP2R5A SYNE2 SLC2A13 SEPTIN7 SNAP25 RNF130 SOX8 FGF14 UBE2R2 OST4 TMEM50A RPLP2 BEX4 PLCXD1 ATP2B1 BAG3 RPL37 TP53TG5 ATF4 RNF157 CDC42BPB FA2H UNC5C CNOT2 ATXN7L3B ADAM23 DYNC1H1 RPS2 EBF4 BCL11A POLR2F CPSF6 DNAJC22 USP25 SAP18 ALDH3A2 SLC6A15 ATP6V0E1 SLIRP NSL1 RHOBTB1 ZNF609 KIZ ANKRD49 PRR18 GPX4 RNH1 RAB40B BTG3 RABGAP1L TMT1A ZER1 KLHL2 FUT9 DYNLRB1 RPL24 L3MBTL4 POPDC3 DOHH SNX25 PFN1 KDM6A ATP6V1G1 GNAL GLS LURAP1L TMOD2 ITSN2 CBFA2T2 SOX10 MPDZ ZEB2 CD63 MYO1D SHB ZNF708 LZTS2 TSPAN18 PARK7 OAF RPL3 TRAM1 SSB NDFIP2 FAR1 PIGU OSBP2 TMC6 EPHA3 RPL10 SAT1 AGTPBP1 RNF24 LRRN1 PDE4B PDCD10 VRK2 CALM1 TPPP3 SQSTM1 ILKAP SH3BP5 MAN2A1 BCL6 PCDH11X KDM3A RAI14 KRCC1 HACD1 NINJ2 THY1 KIT AKNA ZDHHC20 FAHD2B SLC22A23 EEF1A1 MIPOL1 RPL22 UBE2B ZNF652 TPCN1 MAML3 PDLIM3 NCOA7 PNRC1 ANAPC16 ANKH DRAP1 TMEM59 BCAT1 CHIC2 DOCK10 TGFBR2 H4C3 PCGF5 NCAM1 ACP7 MT-ND3 FANCL TRIM2 TNRC6B RYBP LIMCH1 BZW1 ASPH ROGDI CTNNA2 EGLN3 FTH1 CPNE1 PCLO RYR2 GSTK1 APBB1 GSTP1 SH3GLB2 SMC1A LRIG1 TBC1D2 NUP58 CACNA1A RBPJ USP47 DBNDD2 MT-ND4 NDUFAF3 ARAP1 TRHDE SP4 FAU TTLL7 NR4A2 BACE1 PLP1 PDXDC1 TUBA1A WASHC3 GPR37 AKT3 ANAPC5 NGFR IGF1R TPT1 RPL34 C19orf53 SS18L2 MOB3B RIMS2 SYPL1 DIP2A VRK1 LAMTOR4 ERF SV2B TMEM140 GNG5 FRYL CWF19L2 CDH20 KCNQ3 HDAC5 DMAC1 SRCIN1 PPIA NEK7 MAP3K11 NECTIN1 SETX PPP6R3 ACYP1 C18orf32 SEMA4C ACSS1 ATL3 TARDBP NENF HABP4 ELF2 SMAD4 GUCY1A2 SERPINI1 HPS1 SNX2 BCOR SSR1 CBX7 MAP4 MBP GRIN2A PEA15 EFCAB14 ABCA8 PLXNB1 TSC22D1 OSBPL8 ZNF106 QKI GBE1 MTFR1 PTPRN2 COX8A SHC4 SLC4A5 RPS7 SOX2 CHD4 CTSD UQCR10 FAM13C RGL1 SECISBP2 CD59 CDK18 TMEM26 MYH11 TTC28 HSPA1B IRF2BP2 HNRNPC FGF1 COL10A1 HHIP MOBP XPO1 PDS5B NFIX MT-CO3 HIVEP2 CLCA4 TMEM63A LHFPL2 NEO1 HACD2 PSEN1 CDC42SE2 IRAK2 AGAP1 MTCL2 NACAD JMY PAK1 RGCC PANX1 STARD9 CD47 PPP1R21 SPCS2 ARPP21 CLMN RACK1 NCAM2 PPP2R3A HHATL ERBB4 COMMD3 ISG20 KIF5B PGBD5 WHRN PABPC1 ABCA6 FRMD5 CADM1 HDAC4 SCD RAPGEF5 CHRAC1 KIAA0930 PRDX1 WWP1 FAT4 SAMD4B AMER2 DLC1 EDF1 COPS2 NUP210L YWHAB SRSF5 BMP2K SRPK2 AARS1 MAP1LC3A SLC38A1 PLEKHA1 LIFR TMEM151A DLG2 GPRC5B LRP4 TYW1B SH3GL3 NDUFC2 TOMM7 TSPYL4 LDB3 KLHL24 MAP7 PLCL2 YWHAZ SYNJ2 PPP1R3E KLC1 FARP2 ELMO1 YWHAQ ENPP4 LIN54 FAM178B SGMS2 CSDE1 INSYN2A QDPR COXFA4 PDIA3 PICALM G3BP1 IGSF8 TMEM192 RPL35A CLK1 SPNS2 PLLP RNF220 GK5 VEGFB NPAS3 MFGE8 PLOD3 IRF2 ABCA2 ARID5B RPL5 STYXL1 SPOCK1 ATF3 LACC1 YWHAG TBCB SVEP1 UQCRB ZFAND5 HDAC7 CCDC122 LRATD2 PRRG1 SH3PXD2B TTLL9 BBIP1 STXBP3 SELENOW ASTN2 BSG MT-CO1 KLHL21 TMEFF2 SYT11 RMND5A DIP2B RIF1 TIAM1 RSRC2 OTUD7A HTATIP2 PCDH9 KLHL32 B3GAT1 ARFGEF3 RDX GLTP OSBPL9 GLCE SLITRK5 PXK CLASP2 NUCLEOLIN SANBR RFC1 SIRT2 KIF1B CELF2 MID1IP1 EPHA6 MECP2 PTGES3 SHROOM1 RNF149 ACTB TMEM59L MT1E DENND11 NUPR1 RPS15 HINT1 BAZ1B CARHSP1 UACA PRDX6 FGFR1 PPP2R2B DGKB RRAGC TLR1 ELMO2 PCSK1N SEPTIN2 RPLP1 TTF2 FGFR1OP2 IRS1 KATNIP NFKBIZ ZNF471 WDFY2 UBALD2 NDE1 TBC1D12 TLE5 EIF1 GABARAP UTP20 EIF1AX ARL8A SALL1 WNK1 AZGP1 SERP1 TMEM64 ITGA6 PLS3 TXNIP SLC48A1 PLEKHM3 KIAA1755 CEP170 ITPKB RBFOX1 SYT1 COX6A1 CDC42EP1 RPL32 ATP5F1B NUCKS1 ORC4 ELAPOR1 MAK NXPE3 EIF3H EIF4H NEDD4L ARAP2 FAM241A TCF7L2 RAP1B RPS17 PARP8 BTBD7 HAPLN2 CLN8 HAVCR2 TMEM125 UCHL1 EYA4 CCDC138 PIK3CA UBE4B LRIG3 PSMA7 FILIP1L BRD9 CEP85 CNKSR3 ODF2L CNBP LRRC4C CDC42EP2 GULP1 PPP2R1B MT-ND4L SF1 RPS10 SEMA3B MAMLD1 NIPAL3 FANCB INPP5F LCORL MOB2 GOPC B2M HNRNPH3 SELENOS NFASC QTMAN KIF13B NLK RNASEK TNIK CDK14 LPCAT2 SEC22C SEPTIN4 EFNB2 NEMF ENOX2 DLGAP1 MYL12B DNAJB1 NSMCE2 POC5 POLA1 CTDSP2 CACNB2 HSP90AB1 CRIM1 EEPD1 SLAIN1 PLA2G4C SPTBN1 SUMO2 COPE ENO4 EEF1D SATB2 SBDS JUND NUFIP2 PTPN12 RALGDS RHBDL2 RASSF8 WDR45B SAR1B PTPRJ NT5DC1 ADAMTS18 TACC1 ARHGAP5 ATG13 ZBED5 SPMIP4 SETMAR LDLRAD4 RBP7 HDAC11 PRKCSH ALAD SUN2 TCP11L2 DSTYK HECTD2 CFAP97 FNTA BOD1L1 PARD3B SRP9 TPRN OLIG1 PDK4 TPM4 COX7C TCF12 FYN RAB3IP RBM12B USP37 ELF1 BRF1 JADE2 PRTFDC1 NIPA1 TPD52 RPL39 PCMTD2 PTK2 HTR2C PSMA3 ADCY5 BCL2 SLC24A2 CD9 SHOC1 GIT1 RPL12 TMEM123 CFL1 GPD2 ARID4B HERC3 PSMB1 RAB14 CYP20A1 GOLGA7 SYNGR2 SLC38A9 MAPK6 ZDHHC9 MAP3K2 FAM114A1 GALNT2 DENND5A DNAJB6 PPP1R12B SPC25 SCHIP1 LNPEP TMEM132C FADS1 COLGALT2 SSR4 ADAMTS8 ZNF451 SESN3 CDK5RAP2 ETV5 HMGA1 PTGDS NIPBL MINK1 CDKN2A ICOSLG PCCA ARHGEF12 FIGN DOCK4 GABBR1 GFPT2 TBC1D4 SH3PXD2A CPEB1 SLK ITGB1 PPP1R16B MXI1 DEK CPM CLTA CES4A PALM2AKAP2 PAFAH1B1 ZNF397 PRKAR2A AK5 MIEN1 FMNL3 UBE4A GABPA COMMD6 MLF2 GNAZ AOPEP DUSP16 PDLIM5 KAT6A RAB21 ACTG1 UBC EIF4A2 RASAL1 CCDC88A RYK TULP4 ROBO2 DYNLL1 RPL36AL AP1S2 RO60 EML2 CAMK2N1 TJAP1 GASK1B RASA1 PITPNB SPP1 VPS13C ZCCHC24 GJC2 CNTNAP4 CAP1 BBX NDUFS7 UBL3 PARP1 ITGA2 ASTN1 CST3 GABRB1 AGO2 TTC23L CACNA2D3 ARHGAP35 SLC8A1 RPL13A PTPN11 ITFG2 FAM171A1 GRB14 ZC3H13 FBXL3 MAT2A ERC2 MATN2 MUSK OAZ1 SCD5 H1-10 MAGI2 MAML2 CAPN13 MND1 SLC2A12 GPM6B MEGF10 TRPV3 SIPA1L1 LDLRAD3 ADAMTS1 UBL5 ST18 GREB1L SLC11A2 USP14 LARGE1 SLC60A1 BCAN IWS1 FERMT2 CAPN2 ELP2 OSTM1 FAM177A1 CUEDC1 MRFAP1 GGCX CTNNA3 MTMR10 LAMP1 RALGPS1 FRMD4A MTMR6 ZNF24 LANCL1 MORC4 PHF20 TMSB10 BROX SRRM1 TRAF6 TUBB4A BOK RAB9A THRA RPL35 KTN1 TPR ANLN SH3TC2 SFR1 ATP1B1 AMPD3 KDSR ATP11A EIF4G2 DAPK2 RPS18 TBCA FTO ARL6IP5 TSLIG3A SRP14 IVNS1ABP HEBP1 MTUS1 BRI3 APP ATG4C PPP2R2A STARD7 ARGLU1 MBNL2 ELAPOR2 ZNF706 PDZD2 DIPK1C LHPP TULP3 RASSF2 MIGA1 PLAG1 ERBB3 ARHGAP42 CALM2 CAPN3 PDE1A RPL21 PSRC1 PAQR4 CPOX KCNMB4 GNAQ BMI1 ABHD3 SP1 PCSK5 CBR1 PIEZO2 NOL7 RMC1 C2orf92 FOXO3 DAAM2 DBI IFI16 CELSR2 BCL2L1 HMGB1 UBB MMS22L MITF TOMM20 VPS26A SYT9 PURB PROX1 TM9SF2 NCAPD2 SET HEY2 CAVIN1 YPEL3 SNAP23 UNC5B UVRAG RYR3 DOCK5 FOXP1 RPS27L EIF3E TARS3 CRB1 HNRNPR CEMIP2 ARPP19 TIAL1 CILK1 MAP7D1 SEL1L CXXC5 ARHGAP21 BBS2 NME2 NOX4 EEIG1 TTLL11 KCNJ2 DPY19L2 LPGAT1 USP31 RNF213 BCAS3 TRIM13 CCSAP NCOA6 RPS26 FGF12 ERBIN MRPS5 HNRNPF DIP2C LRRTM4 ZBED11 MLH3 PTPN13 NAALAD2 NPTX2 RHOA H3-3A EPHA7 KLHL13 RAPGEF3 CCP110 SPATA22 VXN BTF3 RPS20 SORBS2 RAB33A ANTXR2 LGALS3BP RPS8 KLHL4 PDGFD HMGN2 RPL23A SEMA5A COMT DHX9 ZC2HC1A AOX1 SLC27A1 PPID SLC3A2 PARN CAV2 OMG PADI2 PTPN5 DDX3Y FEZ1 SNX9 GALNT13 SFMBT2 CLIC4 SHMT1 RBX1 CHORDC1 GALNT6 NTN4 FMNL2 CERS2 DGKH IQGAP1 ATP5ME GUK1 DPY19L1 CSTB PLPP2 ARHGAP12 PTMA PPM1K NOTCH1 CDH23 PTBP2 ZIC1 MAFF ADAM15 UQCRH PALS1 MAP1A ATP5MG RPL30 RPS12 AMD1 IFT88 PIM3 NAV2 PLEKHH2 IPO13 ATP1A1 EMSY CCT5 POLA2 HR MT-CO2 TLN1 ITPRID2 MYH9 PIR MAP4K4 IL1RAPL1 SLC35A5 TBC1D5 EFHD1 FIS1 SLC25A13 LDHB HMBOX1 BANF1 UGCG RUNX2 H2AC6 MAD1L1 MCAM ENOX1 PWWP2A LIPA HNRNPA2B1 PIP4P2 HLA-C ARL17A BACH1 GADD45B MFSD6 ARMC3 ZNF302 VGLL4 CCNI C1orf122 LONRF1 ZBTB44 TRPM6 CLCN4 MACIR CREBZF RPS5 SECISBP2L COPS9 CAV1 NPLOC4 DSEL RORB HS3ST5 GABARAPL1 MAP4K5 ATP5PF MAN2A2 GINM1 CCNH KCND3 CORO1C CYP51A1 CD200 MTDH CUTA DEPTOR RUNX1T1 SELENOM FKBP15 USP36 PGAP1 SOD1 GNAO1 PAG1 HDAC2 TMEM273 ARHGEF2 CPNE2 ZFPM2 BIRC2 SIRT1 UBXN1 GSPT1 DACH1 CRB2 GTPBP1 KLHDC2 DOCK2 TMC7 CGGBP1 KCNJ10 ARHGAP24 HNRNPA3 NFKBIA SLC5A11 GREM1 SERGEF BHLHE41 MYL6 OLIG2 MTRR B4GALT5 TCEAL9 ANKRD13A APLP1 PPP1R14A MORF4L2 HSD17B4 AKAP6 CCDC14 WWTR1 ARHGEF18 PPM1D KCNK10 CFL2 BORCS5 GRIN1 CDC14B MICU1 EIF5 BIN1 JUP PCDH17 GSTO2 EFNA1 TNKS2 DYRK1A CALR TMCC3 SIPA1L2 TMPRSS5 RABL6 FAR2 SPARC RASAL2 NAALADL2 NDST3 PBX3 RPS14 POLE4 NFE2L1 CEP128 GAREM1 GRM5 DIXDC1 FZD5 BMPR1A MFAP3L MRPL41 LRRC58 RAP1GAP ANXA5 SLC6A12 CXCR4 MIDEAS KIF19 DTX4 LRRC1 RPS4X SLC45A3 AZIN2 SEC14L5 EMC10 TCEA1 KCNIP4 RPL23 AP3B1 DOCK9 C1orf198 PLPP3 RPS24 LARP7 CLIP4 GNPTG PRPF39 NRG3 CDR2L LRRC8C RAB4B FDFT1 TMED7 LPAR1 GPR158 DPYD ECE1 EFR3B LGI3 PARD3 PPP3CA AURKAIP1 MAPRE2 SSBP2 PTP4A2 TMEM184B DAPK1 ZBTB1 ZBTB7A PGRMC2 DDX6 PPM1H ANKRD23 BDH2 RPS27 HP1BP3 DYNC1I1 ERMN CDC50A RASGRP3 ATP10B RNASE1 PRIMA1 TOM1L2 ATP11C IRS2 SSNA1 ATP5MC2 SNRPD2 PRKD1 PAIP2 RHOU FBXO32 ENY2 TSPAN3 PEBP1 GRM3 BRSK1 VMP1 ADIPOR2 SCARB2 BACH2 GPR62 CAMK4 CA2 KCNQ5 PDIA6 ROCK2 ACVR1C CYBRD1 KCNIP3 SNX6 PREX1 FN3KRP STAG1 STXBP5L SPSB1 SGCB NDUFB7 PEX5L SMC2 LARP1 RPS25 KNOP1 SFRP1 RPL8 NPC2 SVIP OSBPL1A NR4A1 TTC1 CHCHD2 MRPL52 DNM2 RPL17 RTN4 BTG1 TLR4 BLOC1S1 TIMP2 CANX SLC44A5 MTURN SOX9 GSTO1 KIF6 ARRDC2 RPL19 JAM3 PLD5 TRIO ATXN1 LRPPRC RPS19 CTTN JMJD1C SLC30A4 CSRP1 CCT3 NDUFV2 GRIK3 TLE4 EZH1 EIF2S2 SON MED28 COX4I1 FNDC3B MEGF9 CHURC1 CCDC90B FRMD4B NKD1 NRG2 TBC1D8B GPC5 FAIM2 FOXN2 SHQ1 UQCRQ IGSF11 ADCY9 RCAN3 EVA1C WWC3 STPG2 SPATA13 RPS11 IFT80 FBXL7 COX7B TMED4 METTL26 BRD7 H2BC21 HINT3 RPL38 H2AZ1 GLI3 HPN DARS1 ITGB8 CHSY3 ECPAS PRDX5 TRPC4AP GJB1 GOLIM4 COX7A2 SLC35E4 CKB DUSP18 NAIP CLASRP PIGK NOL4 ANK2 PIGT SLC1A3 NALCN HYCC1 EID1 KCTD7 GATAD2B RAC1 NMUR2 HLA-A USP11 HSPA5 PRNP MVP PI16 IFIT3 EIF3G KIFC2 PHACTR1 MARCKSL1 APPBP2 TMX1 GAS7 TBC1D15 HSPA1A C10orf90 IDS ZBTB40 ZDHHC11 LRP2 ATP5PO ATF7 ST3GAL4 TMTC1 RPL27A TCP1 TMEFF1 TEX2 BNIP3L ACSS2 NDUFA13 UNC50 CYRIA PLAAT3 ZFHX3 SESTD1 ENOSF1 DYNC1I2 MT-CYB TRIM9 SEC11C ITM2A METTL16 FAM107B PAPOLA STOX2 EFCAB13 AGAP3 TENM3 CYP2J2 RPL10A ARRDC3 EDA RGS3 ZFYVE16 ARHGAP1 LRRC8D UBE2G1 PA2G4 PCBP2 TRMT112 RPL15 PDE7A LAMTOR1 SERPINE2 CTNNA1 APOD C12orf76 AASDHPPT PPFIA2 TMEM144 ARHGEF37 TMEM230 HSBP1 SERTAD2 SPTAN1 RPS3 RPL41 INF2 PLEKHB1 MRPS6 ERMP1 CDH13 PHLDB1 MT-ATP8 PAFAH1B2 FOLH1 NFIC ATP5MK KIRREL3 ARL15 ITPR2 CC2D2A ATP6V0C HERC5 NDUFB10 ZBTB37 SIK2 FNIP2 CSMD1 ENDOD1 BCAS1 YTHDC1 KLHL3 ENO1 VPS35L TMOD1 PLCL1 DDX17 PDZRN4 HLA-B SCN1B GARNL3 CCT6A ANKUB1 SLC35F3 ATAD3C SELENOP SLC20A2 HEPACAM COX20 UBA52 DICER1 FNTB KATNAL1 GCSH RPL28 GDE1 DCTN1 CCNL1 TMA7 ITPR1 ITM2C ZNF146 WASHC4 CPPED1 NDP SNX19 RPL9 PHF21B PACS2 RAP1A DCBLD2 TFEB LTBP1 STARD13 CIPC TMEM131L CYTH1 PLPP1 SREBF1 GAS6 NDUFA1 DTHD1 S1PR5 ARHGEF40 RAP1GDS1 C1GALT1 ARHGAP32 DCAF17 INIP VPS4B RAB5B KICS2 LARP6 DNM3 FAM181B SFSWAP MYO6 MFN1 CTSF ATP10D FRY TOB2 FAM53B POLR2I ACSL1 TMCC2 GABARAPL2 EPB41 HSPA9 RPS19BP1 NUBPL SLC27A4 NUAK1 RCAN2 ARL6IP1 GNA13 HSP90AA1 RPS6KA5 STXBP6 PSAT1 NRP2 GALNTL6 PRKCQ H2AZ2 COL4A5 KIAA1614 SLC22A15 EDIL3 GRIN2B CXXC4 NADSYN1 FECH PHF19 STMN1 RPS15A GRAMD2B SAT2 CNDP1 ABCA1 TESK2 TRUB2 PPP4R2 MAG ACYP2 MYO1E C1orf52 MARF1 MT-ND1 VEZF1 MET AHR RSBN1L SPIRE1 KCNH1 SLTM SH3BP4 TJP1 UBE2Z RPSA SPOCK3 DDIT3 REXO2 RAB11FIP4 HBP1 NIPAL4 MAF TMPO CLU RENBP PREPL C21orf91 APOLD1 FRK ATP6V1E1 TMTC4 EXOC6B PJA2 CRLF3 CIAO2B DUSP22 SPATS2L SHROOM4 MTMR2 SLCO1A2 COX6B1 ITGB4 FN3K DYNLL2 SPTLC2 MAPK8IP1 PHLPP1 RAD23A TUFM SDK1 DUSP7 MAU2 TSPYL1 TTYH2 MTMR3 GLUL BEND7 LATS2 TRA2B SORBS1 CDH11 RPL36 PRKAR1A OSTF1 ATOH8 GLIPR2 RABAC1 WDR44 ARHGAP23 SUMF1 EMC2 TMSB4X INSIG1 PYURF TECR EML5 HSPD1 LTAP1 ICE1 TM2D3 S100B RNF141 SRRM2 KRTCAP2 CDC42 DHRS7 CABCOCO1 FAM222A ADA TLCD4 LRMDA GALNT15 RPS13 PDGFA MAP6D1 FAM50A KLHL28 DUSP10 FAT3 EVI2B COX19 TRIQK MCMBP RANGAP1 CDH8 CPE BMPR2 HSPE1 ZNF704 CCDC47 CACYBP HIPK2 CHKA IQCK FTCDNL1 LAMP2 CTNNB1 CREG2 CTSL YBX1 RPL29 CD164 CAMK2D SGCE NRXN3 THAP9 RPL27 ASAP1 NDRG1 SEMA6A SF3B6 FAM13B LRRFIP2 KLF9 RPS16 DNAJC6 VAMP3 UBA1 AFTPH DISC1 TSPAN5 LAMA2 EVI2A MPHOSPH8 HOMER3 EDEM3 ZFHX4 AGPAT4 NCBP3 MAP2 BEX3 MT2A FAM91A1 IKZF5 SH3RF1 GSN USP9X S100A6 NDUFB8 HEATR5A PRR14L SLC7A14 NUB1 PCDH10 PSAP PRKD3 RFTN2 PWWP3A SPRY2 KANSL1L LRP1 ZNF536 PSME4 PLEKHA7 MAFG AFMID GCA ARF1 HSD17B12 HBS1L RPS6KC1 KANK1 ANP32A SLC25A27 DNAJA1 FSCN1 CNOT6L SLC6A6 ETS1 IQCJ-SCHIP1 CRYAB SRSF7

Column: 401_2025_2884_MOESM2_ESM.xlsx-ST4_FA_without_PDAOs-Genes
Genes (415): PCDH11X MAP3K5 ROBO2 GRAMD1B LRP1B ASIC2 ACTN2 FGF12 SORBS2 RIMS2 ADCY8 GHR AFAP1 TNS3 MT-ND2 RNF150 CTNNA2 DPP6 SVEP1 XKR4 GLDC PLCB1 ATP13A4 AFAP1L2 PKNOX2 MT-ND1 THRB SORCS3 ARHGAP10 GRM7 TRIO CDH4 UPP2 KCND3 SLC24A3 PTPRG CDH13 TMEM132D SLC1A2 DLGAP1 SLC2A13 MAML2 CSGALNACT1 NLGN4X ZEB1 CACNG4 CRACD HIVEP3 SYN3 NEBL CA10 PAK3 ATRNL1 CACNA1A KCNQ5 PDZD2 TMEM132C MARCKS STXBP5L SGCZ FRMD4A ITGA9 MT-ND3 ZNF385D BRINP2 CNTN1 NOL4 PTPRO RAB3C GRM5 LAMA2 GRIP1 ENPP6 PAK5 CST3 ERC2 PTPRZ1 SLC35F1 GABRB1 KIAA1217 FGF14 SETBP1 RGS7BP ANO6 LRRTM4 ATCAY GRAMD1C KAZN TMEM178B PCDH11Y DHCR24 ZFPM2 NELL1 PDE3B DAB1 RBFOX1 VIPR2 MMP16 SMAD3 MALRD1 PTPRN2 KIF26B ALK COL9A1 ADAMTS18 NRXN3 SORBS1 XKR6 RASGRF1 SH3RF3 PAM MAP3K1 SOX4 CNTN3 SHC3 GLCCI1 ETV6 NRG3 PLD5 MCTP1 TMEM196 ETV1 ST6GAL1 HS6ST3 MT-ND5 HS6ST2 GUCY1A2 KHDRBS2 MACROD2 CDK14 ANKFN1 RORA CTXND1 PDGFRA NEDD4L GPC5 CSMD3 CNTN4 CCDC50 NETO1 BAALC DIAPH2 MMD2 CAMK1D SPARCL1 KLF12 ADAMTSL3 CACNA2D3 VWC2 TAFA1 CACNA1D CNKSR2 NEXMIF NKAIN3 GABRB3 CADPS2 ST6GAL2 KCTD16 EML6 MYT1 FHOD3 ANTXR1 KSR2 CALCRL GPR17 PPM1E MAMLD1 BACH1 SLC8A1 LMO3 NTN1 FARP1 UNC80 PCDH7 SPON1 CDH18 LRMDA C3orf70 KCNIP1 RBMS3 TENM1 SLC5A11 LHFPL6 SLC44A5 PLEKHA6 PDE7B MAGI3 NTRK3 XYLT1 STK32B EPHB1 FGFR1 AKAP12 COL18A1 POU6F2 RFX4 GAD1 HECW1 UST PLCB4 PDGFC MT-CYB CDH10 CAMK4 AFF3 PITPNC1 SLC4A10 CALN1 GREB1L ADRA1A SGCD IL1RAP CACNB4 AMZ1 TMEM132B SEMA5B DCC LRRK2 EGFR CACNA1C STK33 ST8SIA1 SORCS1 SHISA9 NOS1 LHFPL3 SEZ6L MEGF11 NALF1 ETV5 LRFN5 OPHN1 PALLD KCNQ3 EYA2 FLRT2 SEMA5A GRIK3 ARHGEF6 SMOC1 PLAAT1 PIP5K1B GRIK2 MAP2 ADAMTS6 MT-ND4L DPYSL3 SAMD4A MYT1L OLFM2 BEST3 CCSER1 IGSF9B MT-ATP6 HIF3A KCNMB2 CELF2 ATP8A2 SCN9A SNAP91 ABHD2 LUZP2 BRINP3 CHST11 DSCAM NTNG1 KALRN KLHL1 MPZL1 SLIT2 MPPED2 C1orf21 SULF2 RIT2 RAB31 OPCML LRRFIP1 MYO16 GPM6A EPHA5 IGSF21 LNX1 TENM4 MTHFD1L RASGEF1B DDAH1 PDZRN4 PARP8 PRICKLE2 GRIK1 CMYA5 ARHGAP6 GRID2 SYT17 SNAP25 ASTN1 SLC35F3 KCNT2 DGKB FAM110B MGLL CHST9 KCNN2 STK32A RIMS1 DPYSL5 SLC1A1 CACNB2 PRRX1 NRCAM ANO5 NCALD TIMP3 SLC8A3 SOX6 TNR SOX5 SYT1 SCN1A RALYL MT-ND4 DISP1 KHDRBS3 PDE8B FGD4 GPR158 TOX ANKRD18A LRRC4C NTN4 PTPRM RAPGEF4 PCSK5 DGKG GRIN2B RGS7 CSMD1 PLEKHG1 DPP10 SLC22A3 ADCY2 KCND2 KCNIP4 TMEM108 AGBL4 GNG2 GFRA1 MT-CO3 CNTNAP5 TAFA2 SEMA3E VCAN PLPP4 RAB27B NXPH1 TCF7L2 FXYD6 MED12L PARD3 THSD7A GPNMB SYN2 ROR1 FERMT1 CHL1 ARL15 FAM13A PTPRT RYR2 MSRA ARHGAP31 ADAMTS17 MDGA2 ZNF804A PCDH15 RALGPS2 MT-CO1 GPC6 ST18 KCNMA1 BMPER FRY NMNAT2 TMEM163 GSG1L PID1 NRXN1 DOK6 CA8 FAT4 CACNG5 CRISPLD2 SHISA6 SNTG1 MT-CO2 UTRN BRINP1 CABLES1 COL11A1 BCAN SCN2A ARHGAP42 COL4A3 LHFPL2 PLCE1 CADPS DCLK2 PRICKLE1 GRIA4 SCN3A ITGA8 PRKG2 PLPPR5 SDK1 LRRN1

Column: 401_2025_2884_MOESM2_ESM.xlsx-ST4_FA_PDAO-1_MOL-A-Genes
Genes (159): RIN2 ADARB2 GREB1L BTBD9 DYNC1I1 ASTN2 CSMD2 PPP2R2B IQCJ-SCHIP1 L3MBTL4 PLXDC2 ITPR2 SRGAP1 ST3GAL6 RYR2 FUT9 ESRRG MEIS1 TMTC2 LRRTM3 PPP3CA NCKAP5 PLP1 ZCCHC7 GALNT13 SCFD2 LRP1B ROR1 LRRC4C BABAM2 MOBP PHACTR1 CNDP1 AIG1 WWOX TMEFF2 B2M MITF PDE4D ARPP21 LTBP1 VTI1A PKP4 LSAMP PARD3B KIRREL3 CSMD3 LRRC63 ST6GALNAC3 NAV2 DMD CRADD FIGN MT-ATP6 FBXL7 PLPPR1 PTMA NKAIN2 MT3 GRID2 HSPA1A SVEP1 KCTD8 HS3ST5 SPP1 MT-CYB SPIDR MAPK10 LPP UBB SLC4A8 CDH11 NEDD4L SELENOP FTL EFCAB11 UNC5C EMC10 PTN DLC1 PHYHIPL JAZF1 RAD51B UBE2E2 PCDH9 SUPT3H SLIT2 MLLT3 GPR137C DISC1 FHIT RPLP1 H3-3B IMMP2L MAML2 TRPS1 MGAT5 IL1RAPL1 PTPN13 CCDC91 METTL15 MT-ND3 SLC7A14 CCDC7 MEIS2 SUMF1 PLCL2 PTGDS NAALADL2 KIAA1328 RPL41 DBNDD2 HSPE1 CNTNAP2 LARGE1 FOXN3 RCAN2 RASGRF2 COMMD10 PLCG2 PEX5L HSP90AA1 PBX1 HIVEP2 ADGRL3 ADGRB3 NLGN1 FAU PIEZO2 FBXL17 ANKUB1 ENOX2 PRKN NRXN3 BBS9 ZNF407 PREX2 SAMD12 DPH6 KLHL4 CRYAB MAN2A1 RABGAP1L ERBB4 MT-CO3 SLC5A11 PLCL1 INSYN2B PDE1A CNTNAP4 NTM QTMAN LAMA2 FER FTH1 STXBP6 MT2A PDE10A UNC79

Column: 401_2025_2884_MOESM2_ESM.xlsx-ST4_FA_PDAO-2_immOL-B_MOL-A-Genes
Genes (194): HDAC9 MGAT5 ZDHHC20 IL1RAPL1 JAZF1 MT-CO3 HSP90AB1 DPP6 MAPK10 HSPD1 HSPA1B TPT1 BTBD9 RPL18A ZFPM2 CA2 DCC MT-ATP6 PTN METTL15 RPL34 PDZD2 LSAMP PLCL1 UBC CACYBP NAV3 MT2A KLHL4 PLP1 IQCJ-SCHIP1 FIGN CRYAB SLC4A8 MLLT3 RPL30 PDE10A PCDH7 GRIK2 NKAIN2 LRP2 FBXL17 B2M KIAA1328 SCFD2 NAALADL2 CNTNAP2 LUZP2 RPL19 ITPR2 PRKN PLXDC2 PTMA IGF1R TSC22D1 GRID2 ADGRB3 SELENOP FAU H3-3B ZCCHC7 MT-CYB CCDC7 RALYL DLC1 ADGRL3 HSPE1 CCDC91 HSPA8 ENOX2 TRPS1 MEIS1 DYNLL1 DPH6 DNAJA1 NRXN3 ITGA2 DISC1 GREB1L MAGI1 PTGES3 WWOX PBX1 RPL41 KIRREL3 EIF1 HS3ST5 COMMD10 EFCAB11 PTPRM HSPA1A RPS18 CYP7B1 RPLP1 GAREM1 BBS9 PLCL2 TMTC2 FUT9 CNTN1 DBI RASGRF2 SGCZ PPP2R2B SOD1 PDE4D PCDH9 FER LTBP1 FTL GALNT13 LHFPL3 MDGA2 DMD MT-ND3 CHORDC1 MOBP LRRC63 PARD3B EEF1A1 QTMAN CD63 QDPR RPL32 ARHGAP24 AIG1 SAMD12 RPS21 FHIT CNTNAP4 SVEP1 SPP1 HSP90AA1 L3MBTL4 LRRTM4 NLGN1 LRRTM3 KCNIP4 RPS27 FTH1 UNC5C SRGAP3 MT3 PEX5L CTNNA2 RPS27A RPS28 BABAM2 PIEZO2 TESK2 STXBP6 MAML2 ARHGAP22 LPP MEIS2 IMMP2L RAD51B NEGR1 DBNDD2 CNDP1 PLCG2 PREX2 ERBB4 MAN2A1 LAMA2 TUBA1B RPL35A FRY RPS23 ADARB2 CRADD NCAM2 RPS13 PLPPR1 GPR137C RPL26 KCTD8 SUMF1 PDE1A SPIDR INSYN2B HSPH1 UBB ST6GALNAC3 ROR1 LDLRAD3 LGR5 SLC5A11 DTNA ARPP21 LRP1B NTM RCAN2 UNC79

Column: 401_2025_2884_MOESM2_ESM.xlsx-ST4_FA_PDAO-3_MOL-F-Genes
Genes (153): LSAMP CTNND2 MSRA HIVEP2 NEDD4L DMD MACROD2 MT-ND4 SPOCK1 FSTL5 IGF1R GREB1L INSYN2B SLC4A8 SUPT3H RANBP17 CAMKMT DYSF BTBD9 ANO4 RYR2 MT-ND3 FBXO32 PARD3B ASAP1 LTBP1 IQCJ-SCHIP1 LRP4 ASTN2 LDLRAD3 PDE4D PLCG2 SCD DPP6 INPP5F PTN TIAM1 PCDH9 FRMD4A IL1RAPL1 HHIP CD55 ENOX2 KCNMB4 GLUL ERBB4 TMEM178A GNAO1 NCAM2 ROR1 GALNT13 PDE10A ARRB1 ERC1 L3MBTL4 KIF6 FCHSD2 CPXM2 SEMA5A RASGRF1 MLLT3 CNTNAP2 HIVEP3 NTM PLA2G4C ANKRD18A KCTD8 ARPP21 NAALADL2 BACE2 ANK3 TFDP2 NRXN3 NEGR1 CTNNA3 FHIT CALN1 PPFIA2 SELENOP MARCKSL1 SAMD4A PLXDC2 WWOX RBFOX1 TMEFF2 PTPN13 ADGRL3 SETBP1 FTL PALM2AKAP2 KANK1 FIGN SIPA1L1 PBX1 MAML2 ADGRB3 HS3ST5 TNIK LAMA2 GREM1 CSMD2 PLPPR1 ACSBG1 CADM2 SVEP1 LGR4 LRRC7 ST6GALNAC3 STXBP6 CSMD3 PTPRJ KIRREL3 SPIDR ADK PHYHIPL TOX3 PLEKHG1 NFIB ESRRG TRPS1 PPP3CA MBOAT1 OPALIN IMMP2L KANK4 SLC6A15 ABTB2 MGAT5 SMYD3 OSBP2 SEMA6D HIP1 PPP2R2B FUT9 PHACTR1 FBXL7 TMEM132C ABCA6 SPP1 AUTS2 S100B CNDP1 PBX3 DISC1 LRP1B RAD51B PCLO CRYAB FBXL17 AFF3 PDZD2 NAV2 NLGN1

Column: 401_2025_2884_MOESM2_ESM.xlsx-ST4_FA_PDAOPCs_OPCs-A-Genes
Genes (125): LHFPL3 RPS27A RPL37A GRIA4 RPL34 GPNMB NKAIN3 TPST1 MT2A B2M FTH1 APOD DBI CD81 FAU RPL10 RPL19 SGCD MATN2 CLIC4 RPS15 XKR4 CAMK2D SUMF1 CACNA1A HIP1 RPS18 ESRRG WWOX CTNNA3 RPL32 FRMD4A UBASH3B STK3 RPL21 DENND2A OLIG1 RPL3 RPLP1 SHOC1 HSP90AA1 TAFA2 GAPDH MAML2 MT-CO2 HAP1 RPS28 RPL23A SELENOP SGCZ RPS27 SLC60A2 PPP2R2B CST3 PTPRT RPS23 RPL28 RPS8 PTMA SNED1 RPL30 GRIK1 RPL41 RPL13 CLU ARHGEF3 RPS19 PMP2 ANKUB1 IL1RAP NAALADL2 KCNIP4 CDH20 EEF1A1 KCNMB2 TTC6 UNC5C CABLES1 CNTNAP5 RPS14 RPL11 RPL24 RAB3IP HEPN1 ELL2 THSD7A TPT1 SAMD4A GPC6 CLIP2 GFAP SLC24A2 MYT1L ST6GAL1 MT3 GPC5 RPL7A FTL XYLT1 SORBS1 MMD2 PLCG2 ALK NCALD MT-ND3 FGF12 RALYL NALF1 RPL35A SHISA9 OSMR H3-3B KCND2 BAALC KCNH1 MT-CO3 TUBA1A MT-ATP6 PDZRN4 RPS3A BEST3 RPL26 PTGDS SEZ6L BCL2L14
